Source: Rummagene, which extracts columns of genes from supplementary tables. Genes are given as human symbols even where the study used another organism, and not in the table's order.

Genes (5): C3, C4A, C5, C7, C9
Column: mmc4.xlsx-Table_S3-Unnamed_2
Caption: sequences revealed that multiple identified peptides were of human and not of bovine origin (**Table S3**)  Table S3. Multiple Identified Peptides from Samples WCL1–3 and PM1 Were of Human and Not of Bovine Origin, from Analysis of Known Polymorphisms in Protein Sequences, Related to Figures 2 and S2

Genes (10): CCDC137, CCDC86, DDX27, GNL3, NOP53, NSA2, PUM3, RBIS, RPL7L1, TXNIP
Column: mmc5.xlsx-Table_S4A-Unnamed_1
Caption: eight function in poly(A) RNA binding and six are known to interact (Figures 6A–6C; **Table S4**)  Table S4. Shortlists of WCL and PM Proteins Co-downregulated by EBV and HCMV or EBV and KSHV K5 Protein, Related to Figure 6A representative term is shown from each significantly enriched cluster

Genes (12): BMPR1A, EPHA4, EPHA5, GNAI3, IL4R, LRP5, NLGN1, NLGN3, NLGN4X, PCDHGC3, TLN1, TYK2
Column: mmc5.xlsx-Table_S4C-Unnamed_1

Genes (46): ALDOA, APOC3, APOH, ATP5F1A, ATP5F1B, ATP5IF1, CALR, CALU, CLCN3, EEF1A1, ERAP1, ERP44, F2, FEN1, GC, GOT2, GPR108, H2BC1, HNRNPM, HSP90AA1, HSP90B1, HSPA5, HSPD1, HYOU1, ITIH4, LRPAP1, MAGT1, MAN2B1, MDH2, NPC1, NUCB1, NUCB2, P4HB, PDIA3, PHB1, PRCP, RTN4, STIM1, TGOLN2, TICAM2, TM9SF3, TMED1, TMEM179B, TMEM181, TMEM87A, TMX3
Column: mmc5.xlsx-Table_S4D-Unnamed_1

Genes (9): BMPR1A, FGFR1, HLA-A, HLA-C, NLGN1, NLGN4X, PTPRS, RELT, SELPLG
Column: mmc5.xlsx-Table_S4E-Unnamed_1

Genes (30): AIM2, APLP2, BCL6, BRIX1, CCND3, CDK4, CDKN1B, ETS1, H1-10, HLA-C, HNRNPD, IRF8, JCHAIN, MYC, NUCB1, PPAN, PRDM2, PUM3, RPF1, SP110, SURF6, TFAP4, TGIF2, ZFP36L1, ZFP64, ZNF48, ZNF512B, ZNF574, ZNF768, ZNF770
Column: mmc3.xlsx-Table_S2A-Unnamed_1
Caption: upregulated >2-fold. Dotted lines: p = 0.05. Components of each cluster are shown in **Tables S2**  Table S2. Enriched Clusters from DAVID Analysis of Down- or Upregulated Proteins and Their Protein Components, Related to Figures 2 and S2

Genes (15): APOE, APOH, C4A, F13A1, F5, GC, GSN, HABP2, HBB, ITIH4, KNG1, LTF, PLG, SERPINC1, VTN
Column: mmc3.xlsx-Table_S2B-Unnamed_1

Genes (71): AZGP1, BIRC2, BMS1, BRIX1, CCDC59, CCDC86, CD3G, CD79A, CD79B, CDCA7, CPEB1, DDX18, DDX24, DDX27, DDX31, DDX54, DDX56, DTX1, E2F2, EBNA1BP2, ESCO2, FCF1, GNL2, GNL3, GPBP1, GTPBP4, HLTF, KANK1, KDM5C, MCM10, MEX3C, MORF4L2, MYC, NSA2, PINX1, POLDIP3, POLR2A, PPAN, PPRC1, RBM28, RBM34, RCL1, REXO4, RLIM, RNF138, RNF187, RPF1, RRP15, RRS1, TGIF1, THAP11, TOPORS, TRAF5, TRAF7, TRIM13, TRIM8, UTP14A, UTP14C, ZBTB40, ZFAND3, ZFAND5, ZFP64, ZFX, ZNF274, ZNF275, ZNF451, ZNF506, ZNF561, ZNF563, ZNF574, ZNF696
Column: mmc3.xlsx-Table_S2C-Unnamed_1

Genes (9): APOE, C3, C4A, F2, F5, HBA1, HBB, SERPINC1, VTN
Column: mmc3.xlsx-Table_S2D-Unnamed_1

Paper: PMC5446956
